Source: Rummagene, which extracts columns of genes from supplementary tables. Genes are given as human symbols even where the study used another organism, and not in the table's order.

Genes (6): CRYBG1, ST7, SDCBP, DENND2B, MMP11, CD82
Column: erae157_suppl_supplementary_figures_s1-s21_tables_s1-s5_protocols_s1-s2.pdf-6-Unnamed_0

Paper: PMC11263489
